Paper: PMC4183995
Source: Rummagene, which extracts columns of genes from supplementary tables. Genes are given as human symbols even where the study used another organism, and not in the table's order.

Column: thnov04p1164.pdf-3-CARS2
Genes (36): AASS, ABCD3, ACAD8, ACADSB, ACSS1, ADCK5, AK3, ALDH1B1, ALDH6A1, ATPAF1, AUH, BCKDK, CCDC90B, CHDH, COQ2, CYBA, DLST, ETFDH, FOXRED1, FRMD6, GLS, LACTB2, LGALS3, MT-ND2, NAXD, NLRX1, NME4, NNT, PCCA, PCCB, PDP2, SDHAF2, SIRT4, SURF1, TGM2, VWA8
